Paper: PMC12435990
Source: Rummagene, which extracts columns of genes from supplementary tables. Genes are given as human symbols even where the study used another organism, and not in the table's order.

Column: v1.xml-Table_1-Unnamed_2
Genes (31): ACP1 ANGPTL3 ANXA11 APOL3 ARL6IP5 ATP5IF1 BCL2L14 CCDC92 CHMP1A CPXM1 FLRT3 GCDH GPX1 GSTA1 INHBC KNG1 LEAP2 MANEA MDH2 MGMT NUDCD3 PLA2R1 PNPT1 PRXL2A PYGB RAB2A TCEA3 TPPP TPPP3 VIL1 VTI1B

Column: v1.xml-Table_2-Protein
Genes (30): APOH APOL3 C1S CHMP1A CPPED1 CYTL1 FAS GBA3 GMPR HAGHL HOGA1 IL18R1 IL6R INHBC MANEA MAP2K1 MGMT MST1 NUCB2 OAF PKN2 PNP SHARPIN SIGLEC9 SIRPA SMOC1 SNX16 SPATA20 TRPT1 TSEN15
